Paper: PMC8131538
Gene lists read by software from the paper's tables and supplementary files (Rummagene). Names were converted to human gene symbols, whatever the organism studied; row order is not kept.

Column: fimmu-12-626616.nxml--Name
Caption: eliminate these two receptors on the surface of tumor cells, and achieve long-term effects. **Table 1**  Summary of clinical BsAbs and their mechanisms of actionMGD011CD19CD20CD33CD38BCMACD123CLEC12AFcRH5FLT3GPRC5DCEAEpCAMPSMAHER2P-cadheringpA33B7H3DLL3MUC16EGFRvIIIGPC3SSTR2GD2HIV-1 EnvCD16CD47XmAb23104CTLA4LAG3TIM3PDL1ATN103IL6RIL17A/FRANKLIL-13IL4IL17BAFFIL-17ANGFABT165DLL4Ang-2ANG2c-METLGR5FAPCD32BFGFR1PsIAβ40FIXa
Genes (25): CD19, CD274, CD276, CD33, CD38, CLEC12A, CTLA4, DLL3, DLL4, ERBB2, FLT3, FOLH1, GPC3, GPRC5D, HAVCR2, IL17A, IL3RA, IL4, IL6R, LAG3, LGR5, MUC16, SSTR2, TNFRSF17, TNFSF11
